Paper: PMC8599367
Gene lists read by software from the paper's tables and supplementary files (Rummagene). Names were converted to human gene symbols, whatever the organism studied; row order is not kept.

Column: Table2.XLSX-Sheet1-COVID-19_Phillyrin
Caption: Click here for additional data file
Genes (20): PLA2G10 IMPA1 EIF2AK1 PNMT AGTR2 GM2A GNRHR SULT2B1 RHEB CA7 ADH1C GALK1 PAK6 CTSF ZAP70 RTN4R CA14 OPRM1 ITGA4 MGAM

Column: Table2.XLSX-Sheet1-Influenza_Phillyrin
Caption: Click here for additional data file
Genes (64): PTPN2 TTPA GBA2 ADH1B FHIT OPRK1 SETD7 FOLH1 YARS1 BCAT2 FGFRL1 ATOX1 TGM3 TOP2B PDPK1 PTGFR HTR2A ADORA3 MAPKAPK2 HCK RAB5A DAPK1 ARL5A HTR2C PAPSS1 PNLIP ERBB4 MAN1B1 PYGL PNPO PI4KB EPHB4 HNF4G MIF GSTT2 TRAPPC3 KIF11 KDM3A TDP1 PDE5A REG1A DHODH OAT PDE3B SULT2A1 ADORA1 UCK2 BIRC7 CHRM2 DUSP3 OTC NUDT9 CBR1 CSF1R FABP6 HPN MKNK2 NTRK1 PPP1CC CHRM4 ADK ALOX12 HSD17B1 CHRM5

Column: Table2.XLSX-Sheet1-COVID-19_Influenza_Phillyrin
Caption: Click here for additional data file
Genes (192): MTOR PTAFR RORA AHR HSPA8 ARF1 CRABP2 SERPINE1 AURKB TYMS PPP1CA TRPV1 ESR2 ICAM1 AKT1 HDAC8 TNNC1 PLK1 CDK1 CDK6 ITK ABL1 PPARG MDM2 MMP3 EGLN1 HNMT ACHE MMP13 PPIA SELE TBK1 MMP12 CSNK1D CSNK2A1 SLC2A1 NR1H4 IGFBP3 SRC EIF4E PCK1 CCL5 NCOA3 SIRT2 PTPN1 MMP7 HMOX1 PRF1 PDK2 NOS2 ADAM17 GRB2 DCK FABP4 PDE4B IGF1 C8G FGFR1 MAOB GSTA1 TYR RAC2 BAG1 CSK HSP90AB1 CYP19A1 PIK3CG HMGCR BACE1 DPEP1 IKBKE TYMP PTPRA CDK4 GSTP1 MCL1 TBXAS1 CTSK IGF1R CNR2 BMP7 FNTA ITGAL ITGB3 C1S MAPK1 CDK5R1 MAP3K14 TREM1 LDHB CASP3 CDK2 MME PSAP CHRM3 DPP4 CYP2C9 APCS CNR1 PARP1 NMNAT1 GBA1 PDK1 FABP5 MAPK14 PLK3 LGALS3 DHFR SOD2 CA2 EGFR SDS RNASE3 NOS3 RHOA NR1H2 CD209 PTGS1 THRA CCNA2 SI PTPN22 BCL2A1 NQO1 ALOX15 UGCG PIM1 ECE1 VEGFA FABP7 LCK JAK3 SHBG CCNT1 CXCR2 MMP2 PGF TOP2A KDM4C AGTR1 THRB KIT DDX6 EIF4A1 PIM2 ACADM BHMT ALDOA MTAP JAK2 MMP8 NQO2 SYK PPARA HIF1A ESR1 MAPK8 GSK3B RXRA SLC5A1 IL2 HEXB VDR MTHFD1 FECH PTGDR2 EDNRA ADORA2B MET PDE4D PRKACA PLA2G2A PLAU INSR XIAP CTSS NR1H3 NR1I2 LYZ F2 AKT2 KDR GSR SLC29A1 ISG20 ADORA2A PLAT MMP9 RNASE4 AKR1C1 ALPL ALDH2

Column: Table7.XLSX-pathway_clusters-Gene
Caption: Click here for additional data file
Genes (60): C1S ALDOA PIM2 CCNA2 EIF4A1 PLK3 PLAT SOD2 TYMS HMOX1 RORA FABP5 NCOA3 PSAP UGCG SELE NOS3 IGFBP3 CDK6 NQO1 AHR ADORA2A EIF4E MMP3 PDK1 CA2 EDNRA MCL1 PRF1 XIAP CCNT1 PDE4D ACADM ITGB3 CYP19A1 SYK EGLN1 VDR CDK2 PLAU VEGFA JAK2 CDK1 PDE4B IGF1 RXRA AURKB CASP3 SLC2A1 ADAM17 PTPN1 ICAM1 PIM1 CCL5 PLK1 MMP7 SERPINE1 FABP4 ADORA2B ISG20
